Source: Rummagene, which extracts columns of genes from supplementary tables. Genes are given as human symbols even where the study used another organism, and not in the table's order.

Genes (279): ABCA1, ABHD4, ACTG2, ACTN3, ADAM12, ADAMTS2, ADAMTS8, ADD2, ADGRE2, ADGRE3, ADIPOQ, AEN, AGPAT4, AHDC1, AK1, AKAP12, ALB, ALK, ANGPTL2, ANKRD1, ANKRD60, ARHGEF4, ARID5A, ARRDC2, ASAP3, ATP2A1, ATP6V1C2, B4GALNT2, BCL2, BCL2L13, BDNF, BMAL1, BMP1, BOC, C1QL1, C1QTNF1, C1QTNF2, C7, CAPN5, CAV3, CCDC102A, CCL26, CCNB2, CD93, CDKN1A, CEACAM16, CEACAM19, CEBPB, CEBPG, CENPP, CERCAM, CES4A, CHD2, CHKA, CHRNA9, CHRNB4, CHRNG, CIDEC, CILP2, CIMIP4, CIT, CITED2, CLEC4D, CNBD2, COL10A1, COL11A2, COL13A1, COL1A1, COL2A1, COL4A3, COL5A1, COL6A2, COMP, COMT, CORO1B, CREB5, CRYAB, CSRNP1, CTHRC1, DAGLA, DBF4B, DBNL, DDIT3, DEGS2, DGKD, DMPK, DNAI2, DNMT3L, DUOX1, DUOXA2, DYRK1B, EIF4E, EPHX2, ERO1B, F2RL2, FADS1, FGF18, FN1, FNDC5, FNIP2, FOXO6, FRMD8, FSTL1, FURIN, GADL1, GALNT12, GALNT17, GALNT18, GCH1, GDAP1, GDF6, GFRA1, GLUL, GNL2, GPX3, GREB1, GRIP2, HACD1, HAP1, HDAC9, HMOX2, HPSE2, HSPG2, IBSP, IDH2, IGF2, IGFBP1, IGSF9B, IL12A, IL31RA, INHA, INPP5F, IRF4, ITPRIP, KANSL3, KCNJ2, KCNK12, KCNK13, KLF15, KLHL40, KRI1, LIPE, LMX1A, LONRF3, LOX, LRFN2, LRRC55, LRTM1, LRTM2, MALL, MAT1A, MET, MIDN, MKI67, MKX, MMP15, MOBP, MRC2, MRPL38, MYH14, MYH7B, MYL3, MYL6B, MYL7, MYLK4, MYMK, MYOD1, MYOG, NAA25, NETO1, NFIL3, NKX3-2, NMT2, NOD2, NR4A3, NRAP, NRCAM, NREP, NRG2, NT5DC2, OC90, OLFML2A, P3H1, P3H4, PCBP3, PCOLCE, PDE7A, PDLIM7, PDPN, PHACTR3, PIR, PIWIL2, PKM, PLIN2, PLK3, PLXDC1, PNPLA2, PPARG, PPP1R3B, PRC1, PRKAG3, PSD4, PYROXD2, RAB20, RAB25, RABEP2, RAD54L2, RASD1, RELT, RIOX2, RNF145, RNGTT, RRAD, RRP9, RSBN1, RUNX1, SELENBP1, SEMA6C, SERPINH1, SERTAD1, SHD, SLC16A6, SLC26A9, SLC2A1, SLC37A4, SLC38A2, SLC47A2, SLC67A1, SMG1, SNAP25, SORCS3, SPATA31C2, SPC24, SPINK9, SPSB4, SRCIN1, ST6GALNAC6, ST8SIA5, SUGCT, SV2C, SYN1, SYPL2, SYT1, TAGLN, TAMALIN, TEAD3, TENM4, TERT, TEX29, THBS1, TMBIM1, TMEM119, TNFRSF12A, TNNT2, TP63, TPCN1, TPM1, TRIM55, TRIM67, TRPM2, TSHR, TTR, UCN, UCP1, UNC13B, URB1, USP24, UTS2R, WDR12, WDR4, WDR86, XIRP1, XIRP2, ZBTB16, ZBTB43, ZDHHC14, ZG16, ZNF750, ZNF804B
Column: 12864_2024_11183_MOESM3_ESM.xlsx-Supplementary_Table_S4_DEMs_and-Table_S4_DEMs_and_targets-miRNAs_interaction_analysis

Paper: PMC11706129
